Paper: PMC13590554 (part 2 of 2)
Source: Rummagene, which extracts columns of genes from supplementary tables. Genes are given as human symbols even where the study used another organism, and not in the table's order.

Column: Table4.xlsx-S244_UUDD_DIS2-Unnamed_18
Genes (37): AKAP11, ANKS1A, ARID1A, BABAM1, CHAMP1, DHX16, EDC4, EPB41L1, ESYT1, GOLGA3, HELZ2, ING5, JCAD, JOSD1, LIMA1, LMNA, LMNB2, MYO18A, NOL4L, NSD2, NUP88, PCM1, PHRF1, PYGO2, RBM6, RPTOR, RRBP1, SCAMP3, SF3B1, SLC4A2, SNIP1, SNX17, THRAP3, ZNF318, ZNF608, ZNF609, ZNF768

Column: Table4.xlsx-S244_UUDD_DIS2-Unnamed_19
Genes (35): AEBP2, ANKS1A, BABAM1, BAIAP2L1, BCL7C, BIN1, CEP170, DHX16, EDC4, EHBP1, GOLGA3, HELZ2, MAF1, MARK3, MTSS2, NOL4L, NSD1, NUP88, PAK2, PDLIM5, PGRMC1, PLEC, PRKAR2A, RANBP10, RIN1, RSL1D1, SF3B1, SIPA1, SLC4A2, SLC4A7, SNIP1, SVIL, TMCC1, ZNF608, ZNF638

Column: Table4.xlsx-S244_UUDD_DIS2-Unnamed_20
Genes (34): ADAM19, AKAP11, ANKS1A, BCL7C, CDC23, CLASP1, DHX16, EDC4, EHBP1, ESYT1, GAS2L1, GOLGA3, HELZ2, LIMA1, MARK3, MYO18A, NF1, NOP58, NSD2, NUP50, PDLIM5, PEAK1, PRKAR2A, PYGO2, RBM6, RSL1D1, SCARF2, SF3B1, SNIP1, SNX17, SPTBN1, TACC2, ZNF609, ZNF768

Column: Table4.xlsx-S244_UUDD_DIS2-Unnamed_21
Genes (30): ALDOA, ANKS1A, ARL6IP4, BAIAP2L1, BCL7C, CAVIN1, DAB2, DHX16, ING5, MARK3, MCM4, MYO18A, NF1, NSD1, NUP88, PCM1, PDLIM5, PLEKHA5, PRKD2, PYGO2, RBM6, RIN1, SCARF2, SF3B1, STX10, SVIL, TAF3, TMCC1, WTAP, ZNF638

Column: Table4.xlsx-S244_UUDD_DIS2-Unnamed_22
Genes (37): AEBP2, ARID5B, ARL6IP4, BCL7C, CDC23, CLASP1, DHX16, ESYT1, FNBP1, JCAD, LMNA, MAF1, MARK3, MCM3AP, NCBP1, NSD2, NUP88, PDLIM5, PRKAR2A, PRKD2, PYGO2, RBM12B, RBM6, RING1, RPTOR, RRM2, SIPA1, SLC6A15, SNIP1, SNX17, SPTBN1, SRRM2, TACC2, THRAP3, YEATS2, ZNF608, ZNF768

Column: Table4.xlsx-S244_UUDD_DIS2-Unnamed_23
Genes (35): ANKS1A, CDC23, CEP170, CHAMP1, CLASP1, DHX16, EIF3C, FNBP1, GAS2L1, HLA-A, HMGA2, JUN, LIMA1, LMNA, MGA, MYO18A, NCBP1, NOL4L, NSD1, NSMCE3, NUP88, PEAK1, PRKD2, PYGO2, RANBP10, RIN1, RING1, SCARF2, SIPA1, SNIP1, SPTBN1, SVIL, ZNF318, ZNF638, ZNF768

Column: Table4.xlsx-S244_UUDD_DIS2-Unnamed_24
Genes (32): ARL6IP4, BCL7C, BIN1, BIRC6, CEP170, DHX16, FNBP1, HLA-A, HMGA2, LMNA, MAF1, NOL4L, NOP58, PAK2, PDLIM5, PLEC, PRKCD, RANBP10, RBM14, RIN1, RING1, RPRD2, SCARF2, SF3B1, SH3BP4, SLC6A15, SVIL, TAF3, WTAP, ZNF318, ZNF609, ZNF768

Column: Table4.xlsx-S244_UUDD_DIS2-Unnamed_25
Genes (30): ANKS1A, ARID5B, ARL6IP4, BAZ1B, CAVIN1, CHMP2B, DHX16, ESYT1, FNBP1, GAS2L1, HLA-A, MAF1, MARK3, MCM4, NSD2, PAK2, PARD3, PCM1, PKP3, PRKCD, PRKD2, RPRD2, SF3B1, SIPA1, SLC6A15, SNIP1, SPTBN1, TACC2, TAF3, WTAP

Column: Table4.xlsx-S244_UUDD_DIS2-Unnamed_26
Genes (30): ADAM19, ALDOA, ANKS1A, ARHGEF18, ARID1A, ARID5B, CDC23, DHX16, EIF3C, FNBP1, HLA-A, HMGA2, JCAD, JOSD1, LMNA, NUP88, PLEC, PLEKHA5, PRKD2, RBM6, SCAMP3, SCARF2, SF3B1, SIPA1, SLC6A15, SNIP1, SVIL, TACC2, TMCC1, ZNF318

Column: Table4.xlsx-S244_UUDD_DIS2-Unnamed_27
Genes (30): ADAM19, ADNP, AEBP2, ARID5B, BIRC6, CDYL, CLASP1, ESYT1, ESYT2, HLA-A, HMGA2, JCAD, LSR, MAF1, MARK3, NOL4L, NUP88, PLEC, PRKAR2A, PRKCD, RANBP10, RIN1, RRM2, RSL1D1, SCAMP3, SF3B1, SH3BP4, SIPA1, SRRM2, TACC2

Column: Table4.xlsx-S244_UUDD_DIS2-Unnamed_28
Genes (25): ANKS1A, ARHGEF18, ARID5B, BIN1, CDYL, DHX16, EIF3C, EPHA2, ESYT1, GAS2L1, HLA-A, JOSD1, LMNA, MGA, PEAK1, PKP3, PYGO2, RBM14, RPRD2, RSL1D1, SF3B1, SIPA1, SPTBN1, SRRM2, ZBTB7A

Column: Table4.xlsx-S244_UUDD_DIS2-Unnamed_29
Genes (25): ANKS1A, BAZ1B, ESYT1, FNBP1, HLA-A, JOSD1, MARK3, MCM3AP, NF1, NOL4L, PKP3, PLEKHA5, RBM6, RER1, RIN1, RPRD2, SCAMP3, SCARF2, SF3B1, SLC6A15, SVIL, TACC2, TAF3, ZNF318, ZNF638

Column: Table4.xlsx-S244_UUDD_DIS2-Unnamed_30
Genes (24): ARID1A, BAZ1B, CDYL, CLASP1, HMGA2, JCAD, JOSD1, MAP1B, NSMCE3, PAK2, PDLIM5, PLEC, PYGO2, RANBP10, RBM12B, RIN1, RPRD2, RSL1D1, SCARF2, SLC6A15, SPTBN1, TPI1, YEATS2, ZNF318

Column: Table4.xlsx-S244_UUDD_DIS2-Unnamed_31
Genes (21): ARID1A, CLASP1, EIF3C, ESYT1, HLA-A, JCAD, JOSD1, MCM4, NOL4L, NSMCE3, PKP3, PRKCD, PYGO2, RBM6, RER1, RING1, SCAMP3, SF3B1, SIPA1, TAF3, ZNF638

Column: Table4.xlsx-S244_UUDD_DIS2-Unnamed_32
Genes (20): ADAM19, ARID5B, CCM2, CHMP2B, JCAD, LATS2, MBD3, MCM3AP, NOL4L, NUP50, PAK2, PRKCD, PRKD2, RSL1D1, SCAMP3, SIPA1, SLC4A7, SLC6A15, TAF3, ZNF638

Column: Table4.xlsx-S244_UUDD_DIS2-Unnamed_33
Genes (19): AEBP2, ARID5B, BIN1, BIRC6, CHMP2B, ESYT2, HMGA2, JCAD, LSR, MAP1B, MARK3, PHLDB2, PLEC, PRKD2, PYGO2, RING1, RSL1D1, YEATS2, ZNF318

Column: Table4.xlsx-S244_UUDD_DIS2-Unnamed_34
Genes (17): ADNP, BIN1, CAVIN1, CLASP1, DAB2, ESYT1, ESYT2, HLA-A, LSR, PEAK1, PYGO2, RANBP10, RBM12B, SIPA1, SNX17, ZNF318, ZNF638

Column: Table4.xlsx-S244_UUDD_DIS2-Unnamed_35
Genes (17): ADNP, BAZ1B, CDYL, CHMP2B, HLA-A, JCAD, MAP1B, MCM3AP, NCBP1, NF1, PRKD2, RANBP10, RIN1, SVIL, TACC2, YEATS2, ZNF318

Column: Table4.xlsx-S244_UUDD_DIS2-Unnamed_36
Genes (13): ALDOA, ARHGEF18, CHMP2B, ESYT1, ITGA5, NF1, NOL4L, NUP50, PARD3, RANBP10, RIN1, SCAMP3, SLC6A15

Column: Table4.xlsx-S244_UUDD_DIS2-Unnamed_37
Genes (14): ADAM19, ANKRD17, ARID5B, CHMP2B, EIF3C, ESYT1, ESYT2, MTSS2, NF1, PYGO2, RIN1, RPRD2, YEATS2, ZNF318

Column: Table4.xlsx-S244_UUDD_DIS2-Unnamed_38
Genes (15): ADNP, ALDOA, EIF3C, ESYT1, HLA-A, JCAD, LATS2, NF1, PRKD2, PYGO2, RER1, RIN1, SCAMP3, TAF3, UHRF2

Column: Table4.xlsx-S244_UUDD_DIS2-Unnamed_39
Genes (13): ADAM19, ADNP, BIN1, DAB2, EIF3C, EPHA2, PKP3, RIN1, RPRD2, SIPA1, SLC20A1, TAF3, ZNF638

Column: Table4.xlsx-S244_UUDD_DIS2-Unnamed_40
Genes (12): ABRAXAS1, ADD1, ADNP, CHMP2B, MAP1B, NOL4L, PLEC, RIN1, RSL1D1, SIPA1, SLC4A7, TAF3

Column: Table4.xlsx-S244_UUDD_DIS2-Unnamed_41
Genes (11): ADD1, BIN1, EHBP1, JCAD, NF1, PARD3, PLEC, PRKD2, PYGO2, RIN1, ZNF638

Column: Table4.xlsx-S244_UUDD_DIS2-Unnamed_42
Genes (9): EHBP1, ESYT1, ESYT2, HELZ2, PHLDB2, RBM12B, RER1, THRAP3, ZNF318

Column: Table4.xlsx-S244_UUDD_DIS2-Unnamed_43
Genes (9): ESYT1, HELZ2, JCAD, MAP1B, PARD3, PGRMC1, PRKD2, TACC2, ZNF318

Column: Table4.xlsx-S244_UUDD_DIS2-Unnamed_44
Genes (7): ADNP, EPB41L1, EPHA2, MCM4, PGRMC1, PKP3, ZNF638

Column: Table4.xlsx-S244_UUDD_DIS2-Unnamed_45
Genes (9): ADNP, ALDOA, ANKRD17, CCM2, EPB41L1, NSD1, PRKD2, RIN1, ZNF318

Column: Table4.xlsx-S244_UUDD_DIS2-Unnamed_46
Genes (8): BIRC6, EIF3C, KMT2D, LMNA, NSD1, PHLDB2, RIN1, TMCC1

Column: Table4.xlsx-S244_UUDD_DIS2-Unnamed_47
Genes (8): DNMT1, GAS2L1, LMNA, PHLDB2, PKP3, SIPA1, TACC2, TAF3

Column: Table4.xlsx-S244_UUDD_DIS2-Unnamed_48
Genes (6): GAS2L1, ITGA5, JCAD, NOP2, PDLIM5, TAF3

Column: Table4.xlsx-S244_UUDD_DIS2-Unnamed_49
Genes (6): BAZ2A, EPHA2, PDLIM5, RIN1, SIPA1, ZBTB7A

Column: Table4.xlsx-S244_UUDD_DIS2-Unnamed_50
Genes (6): ALDOA, ANKRD17, CLASP1, JCAD, XPC, ZBTB7A

Column: Table4.xlsx-S244_UUDD_DIS2-Unnamed_51
Genes (5): CLASP1, HELZ2, JCAD, KMT2D, MBD3

Column: Table4.xlsx-S244_UUDD_DIS2-Unnamed_52
Genes (5): DNMT1, EPB41L1, MBD3, PLEC, WTAP

Column: Table4.xlsx-S244_UUDD_DIS2-Unnamed_53
Genes (5): HMGA2, KMT2D, PRKAR2A, RTN1, WTAP

Column: Table4.xlsx-S244_UUDD_DIS2-Unnamed_54
Genes (5): HMGA2, NBAS, NUP88, PDXDC1, RPRD2

Column: Table4.xlsx-S244_UUDD_DIS2-Unnamed_55
Genes (5): GAS2L1, NOP2, RPRD2, RTN1, SLC4A7

Column: Table4.xlsx-S244_UUDD_DIS2-Unnamed_56
Genes (5): BAZ2A, PDXDC1, RSL1D1, SLC4A7, ZBTB7A

Column: Table4.xlsx-S244_UUDD_DIS2-Unnamed_57
Genes (5): DAB2, EHBP1, MARK3, RSL1D1, XPC

Column: Table4.xlsx-S244_UUDD_DIS2-Unnamed_59
Genes (5): EPB41L1, HMGA2, MCM3AP, PRKAR2A, YEATS2

Column: Table4.xlsx-S244_UUDD_DIS2-Unnamed_60
Genes (5): CHMP2B, DAB2, NSD1, PRKAR2A, YEATS2

Column: Table4.xlsx-S244_UUDD_DIS2-Unnamed_61
Genes (5): CHMP2B, NF1, NUP88, SF3B1, YEATS2

Column: Table4.xlsx-S244_UUDD_DIS2-Unnamed_62
Genes (5): CHMP2B, ESYT2, GAS2L1, MARK3, NF1

Column: Table4.xlsx-S244_UUDD_DIS2-Unnamed_63
Genes (5): ESYT2, RANBP10, SVIL, TACC2, ZBTB7A

Column: Table4.xlsx-S244_UUDD_DIS2-Unnamed_64
Genes (5): JUN, MARK3, NF1, TACC2, TAF3

Column: Table4.xlsx-S161_UUDD_BP-Genes
Genes (84): ABCC1, ACTN4, ARHGAP17, ARHGEF2, ATXN2, BCL3, BRIP1, C2CD5, CAMSAP3, CARHSP1, CARMIL1, CAVIN1, CDK5RAP2, CHAMP1, CHD1, CHMP7, CIAPIN1, CLDN11, CNOT12, CTU2, DCP1A, DPYSL2, EIF3J, ERBB2, ERCC6, FLNA, FOXC1, GAPVD1, GPS1, H1-2, HDGF, HELLS, HNRNPC, HUWE1, ILF3, MAP1B, MAP4, MDC1, MKI67, MORC2, NCOA5, NDRG2, NIBAN2, NMT2, NOLC1, NUP153, PARN, PARP1, PCLAF, PDLIM5, PHF3, PLEKHF1, POLDIP3, POU2F1, PPP1R12A, PRP4K, PTPN14, RANBP3, RBM15, RPL4, RSF1, RTF1, SAFB, SDE2, SETD2, SF3B1, SFMBT1, SIPA1L1, SLAIN2, SLTM, SMARCAD1, SRRM1, SRRM2, SSB, STIM2, STRN3, TOP2B, TP53BP1, UCKL1, WDR4, WDR62, WRNIP1, ZDHHC5, ZNF462

Column: Table4.xlsx-S161_UUDD_BP-Unnamed_9
Genes (60): ACTN4, ARHGAP17, ARHGEF2, ATXN2, BCL3, BRIP1, C2CD5, CARMIL1, CAVIN1, CDK5RAP2, CHAMP1, CHMP7, CNOT12, DCP1A, ERBB2, ERCC6, FLNA, FOXC1, H1-2, HDGF, HNRNPC, HUWE1, ILF3, MAP1B, MAP4, MDC1, MKI67, MORC2, NIBAN2, NMT2, NOLC1, NUP153, PARN, PARP1, PDLIM5, PLEKHF1, POLDIP3, PPP1R12A, PRP4K, PTPN14, RAD9A, RBM15, RSF1, RTF1, SAFB, SDE2, SF3B1, SFMBT1, SLAIN2, SLTM, SMARCAD1, SRRM1, SRSF2, SSB, STRN3, TP53BP1, WDR4, WDR62, WRNIP1, ZNF462

Column: Table4.xlsx-S161_UUDD_BP-Unnamed_10
Genes (43): ACTN4, ARHGEF2, BCL3, BRIP1, CDK5RAP2, CHAMP1, CHD1, CNOT12, DCP1A, DPYSL2, ERBB2, ERCC6, FLNA, FOXC1, H1-2, HDGF, HNRNPC, MAP4, MORC2, NIBAN2, NOLC1, PARP1, PCLAF, PDLIM5, PPP1R12A, PRP4K, PTPN14, RAD9A, RANBP3, RBM15, RSF1, RTF1, SF3B1, SFMBT1, SIPA1L1, SLAIN2, SLTM, SRRM1, SSB, STRN3, TP53BP1, WDR4, ZDHHC5

Column: Table4.xlsx-S161_UUDD_BP-Unnamed_11
Genes (25): ACTN4, BCL3, CDK5RAP2, CHMP7, ERBB2, ERCC6, FLNA, HDGF, HNRNPC, HUWE1, NCOA5, NIBAN2, NUP153, PARN, PCLAF, POLDIP3, POU2F1, PPP1R12A, RAD9A, RSF1, SDE2, SF3B1, SLTM, SMARCAD1, TP53BP1

Column: Table4.xlsx-S161_UUDD_BP-Unnamed_12
Genes (23): ACTN4, ARHGEF2, BCL3, CHMP7, CIAPIN1, CNOT12, ERBB2, ERCC6, FLNA, HNRNPC, NCOA5, NMT2, NUP153, PARP1, PCLAF, POU2F1, PTPN14, RAD9A, RBM15, SF3B1, SMARCAD1, SRRM1, TP53BP1

Column: Table4.xlsx-S161_UUDD_BP-Unnamed_13
Genes (17): ACTN4, ARHGEF2, BCL3, CIAPIN1, ERCC6, HDGF, MAP4, PARP1, POU2F1, RAD9A, RSF1, SAFB, SF3B1, SFMBT1, SRRM1, TP53BP1, WRNIP1

Column: Table4.xlsx-S161_UUDD_BP-Unnamed_14
Genes (12): BCL3, CHD1, ERCC6, NCOA5, NOLC1, RAD9A, RSF1, RTF1, SFMBT1, SRRM1, STRN3, TP53BP1

Column: Table4.xlsx-S161_UUDD_BP-Unnamed_15
Genes (9): ACTN4, CDK5RAP2, MORC2, PARP1, RAD9A, RSF1, SF3B1, SLTM, STRN3

Column: Table4.xlsx-S161_UUDD_BP-Unnamed_16
Genes (7): ACTN4, MORC2, RAD9A, RTF1, SAFB, SMARCAD1, STRN3

Column: Table4.xlsx-S161_UUDD_DIS1-Genes
Genes (18): ABCC1, ATXN2, BRIP1, CAVIN1, CLDN11, CTU2, ERBB2, ERCC6, FLNA, FOXC1, MORC2, PARN, RERE, SETD2, SMARCAD1, SRSF2, WDR4, WDR62

Column: Table4.xlsx-S161_UUDD_DIS1-Unnamed_9
Genes (14): ATXN2, BRIP1, CDK5RAP2, ERBB2, ERCC6, FLNA, FOXC1, MAP1B, MORC2, PARN, SETD2, SMARCAD1, SRSF2, WDR62

Column: Table4.xlsx-S161_UUDD_DIS1-Unnamed_10
Genes (13): ABCC1, ATXN2, CAVIN1, CDK5RAP2, ERCC6, FLNA, MAP1B, MCM2, MORC2, PARN, RBM15, WDR4, WDR62

Column: Table4.xlsx-S161_UUDD_DIS1-Unnamed_11
Genes (12): CAVIN1, CDK5RAP2, ERBB2, ERCC6, FLNA, FOXC1, MAP1B, MORC2, PARN, SMARCAD1, WDR4, WDR62

Column: Table4.xlsx-S161_UUDD_DIS1-Unnamed_12
Genes (10): BCL3, CDK5RAP2, CLDN11, FLNA, MCM2, PARN, RBM15, SMARCAD1, WDR4, WDR62

Column: Table4.xlsx-S161_UUDD_DIS1-Unnamed_13
Genes (9): CAVIN1, CDK5RAP2, CTU2, ERCC6, FLNA, MORC2, NDRG2, SMARCAD1, WDR62

Column: Table4.xlsx-S161_UUDD_DIS1-Unnamed_14
Genes (5): ATXN2, CLDN11, FLNA, WDR4, WDR62

Column: Table4.xlsx-S161_UUDD_DIS1-Unnamed_15
Genes (5): CTU2, ERCC6, MAP1B, PARN, WDR62

Column: Table4.xlsx-S161_UUDD_DIS1-Unnamed_16
Genes (5): BRIP1, CDK5RAP2, ERBB2, ERCC6, WDR62

Column: Table4.xlsx-S161_UUDD_DIS2-Genes
Genes (37): ABCC1, ATXN2, BRIP1, C2CD5, CARMIL1, CAVIN1, CHAMP1, CLDN11, DCP1A, ELK3, ERBB2, H1-2, ILF3, MDC1, MORC2, NCOA5, NIBAN2, NMT2, PARN, PARP1, PHF3, POLDIP3, POU2F1, PPP1R12A, PTPN14, RANBP3, RERE, RPL4, RTF1, SF3B1, SFMBT1, SLAIN2, STRN3, TOP2B, WRNIP1, ZDHHC5, ZNF462

Column: Table4.xlsx-S161_UUDD_DIS2-Unnamed_9
Genes (35): ATXN2, BRIP1, CARMIL1, CAVIN1, CHAMP1, CHD1, CLDN11, DCP1A, ERBB2, FOXC1, GAPVD1, H1-2, ILF3, LAYN, MDC1, NCOA5, NMT2, NOLC1, PARN, PDLIM5, PHF3, POLDIP3, POU2F1, PTPN14, RANBP3, RERE, RPAP1, RPL4, SF3B1, SFMBT1, SLAIN2, SMARCAD1, SRRM2, TOP2B, UCKL1

Column: Table4.xlsx-S161_UUDD_DIS2-Unnamed_10
Genes (31): ATXN2, C2CD5, CARMIL1, CAVIN1, CHAMP1, CHD1, CTU2, DCP1A, ELK3, ERBB2, ERCC6, FLNA, FOXC1, GPS1, H1-2, ILF3, MDC1, NCOA5, PDLIM5, PHF3, POU2F1, PPP1R12A, RANBP3, SF3B1, SFMBT1, SIPA1L1, SLAIN2, SMARCAD1, TOP2B, WRNIP1, ZNF462

Column: Table4.xlsx-S161_UUDD_DIS2-Unnamed_11
Genes (29): ATXN2, BRIP1, C2CD5, CARMIL1, CCDC82, CHAMP1, CHMP7, ELK3, ERBB2, ERCC6, FLNA, FOXC1, GPS1, H1-2, HDGF, HNRNPC, ILF3, LAYN, MDC1, NCOA5, PARN, POU2F1, SF3B1, SFMBT1, SLAIN2, SRRM2, TOP2B, ZDHHC5, ZNF462

Column: Table4.xlsx-S161_UUDD_DIS2-Unnamed_12
Genes (30): ABCC1, ATXN2, CAVIN1, CDK5RAP2, CHMP7, ERBB2, ERCC6, FOXC1, GAPVD1, GPS1, HDGF, ILF3, LAYN, MDC1, NCOA5, NDRG2, NIBAN2, PARN, PARP1, PCLAF, PDLIM5, POU2F1, PTPN14, RANBP3, RSF1, RTF1, SFMBT1, SLAIN2, UCKL1, ZDHHC5

Column: Table4.xlsx-S161_UUDD_DIS2-Unnamed_13
Genes (25): ARHGEF2, C2CD5, CARMIL1, CAVIN1, CCDC82, CHD1, DCP1A, FOXC1, GAPVD1, H1-2, HNRNPC, MAP1B, NCOA5, NIBAN2, NOLC1, PCLAF, POLDIP3, POU2F1, RANBP3, RPAP1, RTF1, SF3B1, SFMBT1, SLAIN2, ZDHHC5

Column: Table4.xlsx-S161_UUDD_DIS2-Unnamed_14
Genes (24): ARHGEF2, C2CD5, CAVIN1, CDK5RAP2, CHD1, CHMP7, DCP1A, ELK3, ERBB2, GAPVD1, GPS1, LAYN, NCOA5, NDRG2, NIBAN2, POU2F1, PTPN14, RPAP1, RSF1, SF3B1, SFMBT1, SLAIN2, UCKL1, ZDHHC5

Column: Table4.xlsx-S161_UUDD_DIS2-Unnamed_15
Genes (24): CCDC82, CDK5RAP2, CHAMP1, CHD1, CHMP7, CLDN11, ELK3, ERBB2, GPS1, H1-2, ILF3, NCOA5, NOLC1, PARP1, POU2F1, PTPN14, RSF1, RTF1, SF3B1, SFMBT1, SLAIN2, SMARCAD1, UCKL1, ZDHHC5

Column: Table4.xlsx-S161_UUDD_DIS2-Unnamed_16
Genes (22): ATXN2, BRIP1, CHD1, CTU2, ELK3, FLNA, GAPVD1, H1-2, MORC2, NCOA5, NOLC1, PARN, PDLIM5, PTPN14, RPAP1, RSF1, RTF1, SDE2, SFMBT1, SLAIN2, SMARCAD1, STRN3

Column: Table4.xlsx-S161_UUDD_DIS2-Unnamed_17
Genes (18): ATXN2, CDK5RAP2, CHD1, CLDN11, CNOT12, ELK3, ERBB2, FLNA, GAPVD1, GPS1, H1-2, ILF3, LAYN, NDRG2, PARP1, PTPN14, RPAP1, RSF1

Column: Table4.xlsx-S161_UUDD_DIS2-Unnamed_18
Genes (17): ABCC1, ATXN2, BRIP1, CDK5RAP2, CLDN11, CTU2, ERBB2, H1-2, HDGF, MAP4, PDLIM5, PTPN14, RSF1, SIPA1L1, SMARCAD1, STRN3, ZDHHC5

Column: Table4.xlsx-S161_UUDD_DIS2-Unnamed_19
Genes (13): ARHGEF2, ATXN2, BRIP1, CCDC82, CLDN11, FLNA, H1-2, ILF3, MAP1B, NOLC1, PCLAF, PPP1R12A, SLAIN2

Column: Table4.xlsx-S161_UUDD_DIS2-Unnamed_20
Genes (12): ATXN2, CCDC82, CDK5RAP2, CHAMP1, CHD1, CLDN11, CTU2, ERBB2, GAPVD1, NCOA5, PDLIM5, SMARCAD1

Column: Table4.xlsx-S161_UUDD_DIS2-Unnamed_21
Genes (12): ARHGEF2, BRIP1, CNOT12, ELK3, ERBB2, FLNA, HNRNPC, ILF3, PARP1, PDLIM5, PTPN14, SIPA1L1

Column: Table4.xlsx-S161_UUDD_DIS2-Unnamed_22
Genes (10): ATXN2, CHAMP1, CHMP7, DCP1A, H1-2, MAP4, PDLIM5, SF3B1, SFMBT1, SMARCAD1

Column: Table4.xlsx-S161_UUDD_DIS2-Unnamed_23
Genes (9): ATXN2, CCDC82, CDK5RAP2, CLDN11, ERBB2, GAPVD1, HDGF, PDLIM5, SF3B1

Column: Table4.xlsx-S161_UUDD_DIS2-Unnamed_24
Genes (7): BRIP1, CHAMP1, CLDN11, ERCC6, SF3B1, SIPA1L1, SRRM2

Column: Table4.xlsx-S161_UUDD_DIS2-Unnamed_25
Genes (6): ABCC1, ATXN2, CCDC82, CTU2, MAP1B, SMARCAD1

Column: Table4.xlsx-S161_UUDD_DIS2-Unnamed_26
Genes (6): ERBB2, FLNA, ILF3, PCLAF, PPP1R12A, SF3B1

Column: Table4.xlsx-S161_UUDD_DIS2-Unnamed_27
Genes (6): CDK5RAP2, CHAMP1, ERCC6, MAP1B, NCOA5, SDE2

Column: Table4.xlsx-S161_UUDD_DIS2-Unnamed_28
Genes (5): ARHGEF2, CNOT12, PARP1, PDLIM5, SMARCAD1
